Paper: PMC12208539
Gene lists read by software from the paper's tables and supplementary files (Rummagene). Names were converted to human gene symbols, whatever the organism studied; row order is not kept.

Column: jci-135-181394-s073.xlsx-Samples_Report_for_22-2950_2-PPIL2
Genes (93): ABCF2 ACTB ATAD3A ATAD3B ATP5F1A ATP5F1B C1orf35 CCT3 CCT4 CRNKL1 DDX17 DDX18 DDX3X DDX41 DDX5 DHX35 EEF1A1 EPB41 FIP1L1 FMR1 FUBP3 FXR1 FXR2 G3BP2 GNL3 GTPBP4 H1-2 HADHA HNRNPH1 HNRNPK HNRNPL HNRNPM HNRNPR HSP90AA1 HSPA1A HSPA1L HSPA5 HSPA8 HSPA9 HSPD1 IGF2BP1 IGF2BP2 IGF2BP3 IMMT KHDRBS1 KHSRP KRT1 KRT10 KRT2 LMNB1 LUC7L2 MOGS MRE11 MYH9 NONO NUFIP2 PABPC1 PABPC4 PARP2 PCBP1 PES1 PHGDH PLCD3 PRC1 PRPF19 PTBP1 PUF60 RBM14 RBM39 RCC2 RPL11 RPL23 RPN1 RPS17 RPS25 RPS3 RPS5 SERBP1 SFPQ SLC25A13 SLC25A5 SNW1 TMPO TP53 TUBA1C TUBB UBB UPF3B UTP3 VIM XAB2 XRCC5 XRCC6
